Paper: PMC4707064
Source: Rummagene, which extracts columns of genes from supplementary tables. Genes are given as human symbols even where the study used another organism, and not in the table's order.

Column: v1.xml-Table_1-Top_mature_astrocyte_genes
Genes (20): ALDH1L1, ALDOC, CHI3L1, CPE, ETNPPL, FBXO2, GABRA2, GLUL, HHATL, HSD17B6, NTSR2, NUDT3, PADI2, RYR3, S100A1, SLC14A1, SLC1A2, TLR4, TMEM176A, TMX2

Column: v1.xml-Table_1-Unnamed_4
Genes (19): DTYMK, E2F5, FABP5, H1-1, H1-5, H2AC13, H2AC20, H2AC6, H3C2, H3C6, HES6, KIF15, LRIG3, MPPED2, NUSAP1, PPDPF, RAB11B, TNC, TPX2

Column: v1.xml-Table_2-Human_and_Mouse_Astrocyte_Specific_Markers
Genes (20): ACSBG1, AQP4, ATP1B2, BMPR1B, CLU, ELOVL2, F3, FGFR3, GJA1, GJB6, MGST1, MLC1, PAMR1, RGS20, SLC14A1, SLC1A2, SLC39A12, SLC4A4, SOX9, TTYH1

Column: v1.xml-Table_2-Unnamed_7
Genes (15): AKR1B10, ANTKMT, CHST2, EVA1A, H3-3A, MAGOH, NGEF, NNAT, POU3F3, RNF5, ROMO1, SNAPC5, THRSP, TNFRSF19, TSPAN2
